Paper: PMC11878234
Gene lists read by software from the paper's tables and supplementary files (Rummagene). Names were converted to human gene symbols, whatever the organism studied; row order is not kept.

Column: NA-007-D4NA00776J.nxml-Table_2-Configurationsa
Genes (6): C3, C7, C6, C2, C5, C4A
